Paper: PMC12415334
Gene lists read by software from the paper's tables and supplementary files (Rummagene). Names were converted to human gene symbols, whatever the organism studied; row order is not kept.

Column: bmef.0173.f1.docx-0-Gene_mouse
Genes (6): CCR7 GAPDH IL10 IL4 IL6 MRC1
